Paper: PMC3088482
Gene lists read by software from the paper's tables and supplementary files (Rummagene). Names were converted to human gene symbols, whatever the organism studied; row order is not kept.

Column: v1.xml-Table_1-Target
Genes (8): ACE, ANPEP, APP, ICAM1, LGALS3BP, PECAM1, SELE, SELP
